Paper: PMC10844036
Source: Rummagene, which extracts columns of genes from supplementary tables. Genes are given as human symbols even where the study used another organism, and not in the table's order.

Column: mmc1.docx-3-Unnamed_1
Genes (5): CDSN, LIPA, CCL2, IL6, IL10
